Gene lists read by software from the paper's tables and supplementary files (Rummagene). Names were converted to human gene symbols, whatever the organism studied; row order is not kept.

Genes (22): ACTB, BCR, CD44, FAS, FGFR1, GAPDH, GPI, HEXA, HMGB2, IL10RB, KLK3, MAOA, MYB, OLFM1, PTPRC, RB1, SF1, SFN, SMAD3, TNFRSF25, UBE3A, USP9X
Column: IJCP-07-204.nxml--Gene_name
Caption: tissues, whereas 3 other genes have functionally conserved as date hubs under both conditions (**Table 1**)  19 of 22 genes have shown different topological characteristics in different networks. Investigations have shown that 12 genes have putatively involved in prostate cancerGAPDHFGFR1RB1MYBUSP9XSF1KLK3SMAD3BCRHEXACD44SFNHMGB2IL10RBFASTNFRSF25GPIUBE3AOLFM1ACTBMAOAPTPRC

Paper: PMC4307103
